Paper: PMC12151418
Source: Rummagene, which extracts columns of genes from supplementary tables. Genes are given as human symbols even where the study used another organism, and not in the table's order.

Column: pone.0325242.s004.pdf-0-Name
Genes (7): FGF2 FGF7 IL1A IL1B IL6 TGFB1 TGFB2
